Paper: PMC11225895
Source: Rummagene, which extracts columns of genes from supplementary tables. Genes are given as human symbols even where the study used another organism, and not in the table's order.

Column: main.nxml-Table_1-Gene
Genes (6): RPGRIP1, EYS, CEP290, USH2A, PCDH15, ABCA4

Column: mmc1.pdf-1-Unnamed_2; mmc2.pdf-7-Unnamed_2
Genes (18): CEP290, RBP3, PCDH15, RPE65, TULP1, MAK, RPGRIP1, ABCA4, EYS, RDH12, USH2A, CDHR1, MYO7A, NMNAT1, CACNA2D4, RP1L1, RP1, MERTK

Column: mmc1.pdf-1-Unnamed_6; mmc2.pdf-7-Unnamed_6
Genes (8): EYS, USH2A, CEP290, PROM1, RPGRIP1, ABCA4, PCDH15, RP1
